Paper: PMC10734204
Source: Rummagene, which extracts columns of genes from supplementary tables. Genes are given as human symbols even where the study used another organism, and not in the table's order.

Column: 12864_2023_Article_9899.nxml--circRNA
Caption: As shown in Table **5**  The Top 10 predicted circRNAs associated with the two new drugs Bortezomib and MS-275circiRNAPOLR2ACTTNASPHANP32BSPINT2CRIM1PTMSVIMTHBS1FBLN1
Genes (10): THBS1, PTMS, MGAT4B, CRIM1, KRT19, LTBP3, ASPH, CTTN, POLR2A, ANXA2

Column: 12864_2023_Article_9899.nxml--circiRNA
Caption: As shown in Table **5**  The Top 10 predicted circRNAs associated with the two new drugs Bortezomib and MS-275circiRNAPOLR2ACTTNASPHANP32BSPINT2CRIM1PTMSVIMTHBS1FBLN1
Genes (10): NOP53, MEF2D, MYC, GSE1, PEA15, COL18A1, PHF21A, ILF3, CTSD, FBLN1

Column: 12864_2023_Article_9899.nxml--MS-275
Caption: As shown in Table **5**  The Top 10 predicted circRNAs associated with the two new drugs Bortezomib and MS-275circiRNAPOLR2ACTTNASPHANP32BSPINT2CRIM1PTMSVIMTHBS1FBLN1
Genes (10): FBLN1, POLR2A, MEF2D, VIM, PEA15, THBS1, TCOF1, CRIM1, ENO2, ADPGK

Column: 12864_2023_Article_9899.nxml--Unnamed_4
Caption: As shown in Table **5**  The Top 10 predicted circRNAs associated with the two new drugs Bortezomib and MS-275circiRNAPOLR2ACTTNASPHANP32BSPINT2CRIM1PTMSVIMTHBS1FBLN1
Genes (10): SPINT2, VIM, FBLN1, PTMS, ANP32B, ASPH, CTTN, CRIM1, THBS1, POLR2A
